Paper: PMC9468976
Source: Rummagene, which extracts columns of genes from supplementary tables. Genes are given as human symbols even where the study used another organism, and not in the table's order.

Column: fgene-13-940306.nxml--Immune_cell
Genes (12): HLA-DPA1, HLA-DQB1, HLA-DRA, MS4A4A, CD8B, CD8A, CD79A, CD4, CCR7, IRF5, VSIG4, HLA-DPB1
